Paper: PMC4607143
Source: Rummagene, which extracts columns of genes from supplementary tables. Genes are given as human symbols even where the study used another organism, and not in the table's order.

Column: 12864_2015_Article_2020.nxml--Amplicon
Genes (12): PLEKHM3, FOXA2, RAB27A, IL17B, UNC13B, TLR3, TGFB1, DRD5, NF2, ERN2, AGA, KIT
